Paper: PMC11670935
Gene lists read by software from the paper's tables and supplementary files (Rummagene). Names were converted to human gene symbols, whatever the organism studied; row order is not kept.

Column: pgen.1011510.s003.xlsx-S3_Table-Gene
Genes (30): ADAMTS16, AIF1L, AKAP12, ARHGEF9, BACH1, BACH2, CDKL1, DNAH5, EHBP1, FBXO25, IMPA1, ITGA9, MGAT5, NAB1, NTN4, PKD2, PLXDC2, PTPDC1, RHPN2, SEMA3C, SGMS1, SLC14A2, SLC22A15, SLC37A3, SMTNL2, SUSD6, SVEP1, TACSTD2, UBE2Z, ZMAT3
